Source: Rummagene, which extracts columns of genes from supplementary tables. Genes are given as human symbols even where the study used another organism, and not in the table's order.

Genes (8): ADIPOQ, CIDEA, EBF2, EPHX1, FABP4, PRDM16, SREBF1, UCP1
Column: 41598_2017_14570_MOESM5_ESM.xls-All-Unnamed_2
Caption: Supplemental Table 4

Paper: PMC5658386
